Gene lists read by software from the paper's tables and supplementary files (Rummagene). Names were converted to human gene symbols, whatever the organism studied; row order is not kept.

Genes (298): NUCLEOLIN, ISG15, VPS28, BIRC3, UBE2I, CCR7, MARCKS, NCF4, UBC, MT-ND3, OXA1L, LAMTOR4, HLA-A, HMGN3, SMG1, CD70, BOD1L1, HLA-DQA2, NKTR, SH3BGRL3, EIF5B, LAMP1, NR1H2, DDX6, SRRM2, UFC1, EAPP, BCL3, ODC1, MRPL47, YPEL5, TMSB10, SLU7, MOB1A, CAST, IFITM1, HIF1A, ATP6V1G1, JADE2, STK17A, NGDN, MT-CO3, CIRSR, DDX17, NAPA, RASGEF1B, MT-ND4, RSRP1, DUSP1, PSMB8, SSBP1, PRPF8, ZNF292, AKAP13, MZT2B, USF1, SMAP2, SENP6, GAPDH, MT-CO2, GPX4, JAK1, CNOT8, VAMP2, HLA-DQA1, YWHAH, TLN1, ADAM28, COBLL1, IKZF3, RPL36A, APPL1, CD22, GADD45B, CNN2, HSP90B1, BTG1, MYADM, BCL7B, MT-ND4L, TXNIP, SRSF5, PMAIP1, SPOCK2, COTL1, CIRBP, HLA-DRA, EPB41, SUN2, MYO1C, LMNA, BCL2L11, FYTTD1, RPL22, JTB, LCP1, CENPC, TTN, NAP1L1, PARP1, SLC44A2, BCL2A1, LY6E, PCBP1, UBE3A, WNK1, ARPC3, RABGGTB, RPL37, NFKB1, SNRPG, TACC1, TMEM156, R3HDM4, SUMO2, GTF3A, JUN, HNRNPA0, FNBP1, COX6C, CD52, HLA-DQB1, CRIP1, UBE2D3, TAGLN2, SAP18, HLA-DRB5, CYLD, NCF1, CD69, KHDRBS1, SYNGR2, RNASEK, DDX24, RFTN1, NBPF26, PIM3, TBC1D10C, AFF4, ATP6V0B, PRDX1, SPIB, HMGN1, BPTF, ZC3H15, SF3B1, TAGAP, ARHGAP24, SFPQ, DAD1, PRDM2, PHB2, TSC22D3, CMPK1, ZRANB2, CHLSN, IRF4, TRIM44, CNPPD1, BUD31, PCBP2, FCRL3, G3BP1, DDX39A, CEP350, N4BP2L2, SUB1, EIF1, HSH2D, OSER1, FUS, IFITM2, PRRC2C, POLR2J3, CCNI, SSU72, ATF7IP, NSF, PDE4B, SRPRA, DYNC1H1, GNG2, RELB, PPIG, SPTBN1, HSPD1, REL, GABARAP, RAC1, EIF1B, GNA13, SNRPA1, CCNDBP1, ECE1, TUBA1B, MX1, PABPN1, MYH9, HNRNPU, CWC15, TMA7, SPSB3, FLNA, SEC61G, RASSF5, HERPUD1, SQSTM1, AHNAK, MED30, HSP90AB1, HNRNPDL, YWHAE, HIGD2A, ADD1, YTHDC2, MTMR14, COXFA4, ITSN2, PNRC1, ZHX2, RTCB, ISCU, BASP1, CYBA, H4C3, NDUFB4, ATF7IP2, NFKB2, ZNF706, ARF1, PLEK, CIB1, SRP9, SH3BGRL, DEDD, CYB5A, RPL39, SERF2, MYL12A, BACH2, MLF2, ETS1, UBE2N, H1-2, EPN1, SNX8, RNF7, GSPT1, DAZAP2, CANX, SNX2, AUP1, BAG1, SAT1, MTPN, HMGN2, SLC38A1, CD40, DDX21, ANKRD12, EIF3A, SNX9, MEF2C, TNFRSF13C, CYBB, GPSM3, PAK2, SERPINB9, NINJ1, NUCKS1, RBBP6, SWAP70, CAMK1D, USP16, ACTG1, SDR39U1, SMCHD1, TAF15, PTPN1, PML, TUFM, CXCR4, H1-4, HLA-DPB1, ILF3, RCC1, TCIRG1, CALR, LYN, HNRNPA3, VIM, STK4, IRF7, GNB2, KDM6B, RPS21, SRP14, PPP6C
Column: 41514_2024_185_MOESM4_ESM.xlsx-B_memory-name

Genes (583): IFITM1, IL13RA1, SMARCA2, RCC1, MARCKS, ABT1, TAF1D, RAC1, PRELID3B, MRPL47, PCIF1, ZFC3H1, YIPF3, DEK, USP34, ATG3, APPL1, JARID2, PHF1, PRRC2C, HNRNPA2B1, RNPS1, KANSL2, SSR2, FTL, GBP4, BCL2L11, CCDC12, RBBP6, PCBP1, PDIA6, LARP7, CD83, SLU7, SNRPG, MPC2, NR1H2, RAB21, RASSF2, WARS1, LYN, MLF2, TTN, SUB1, VCPKMT, GTF2A2, SF3B1, BCL11A, CD40, POLR2L, SRSF7, TMEM248, AHNAK, BEX4, PNISR, CNPPD1, DARS1, ITM2B, TCP11L2, IFITM2, ATF7IP2, PCM1, SIPA1L1, DENND4A, POLR1F, H1-10, HLA-C, MAT2A, RNASEK, NFKB1, COX7A2, BPTF, HSPD1, EIF4H, JTB, BRAF, PNPLA2, PDE4D, TLE1, GRN, JUNB, UCP2, EIF1B, SDHD, TGFB1, COPA, ETS1, TMPO, GRK5, BIRC2, MT-ND1, BAG1, EIF2AK2, PPIA, RPL39, H2AC20, R3HDM4, WTAP, FCRL3, ZC3H15, MANBA, SRP14, CD44, NPAT, ZHX2, DDX39A, RPS21, SPOCK2, PLEK, MT-ATP6, C1D, COL19A1, STK17A, YWHAZ, XRCC5, BASP1, SESN3, PTPN1, REL, NOL7, MZT2B, MYH9, SYNGR2, LGALS9, FKBP5, BLOC1S2, SNX2, GOLGA4, HOOK2, AUP1, GNAS, STK17B, MT-CO2, CYB5A, CCR7, MT-ND4L, STK4, PSMD7, GSPT1, MEF2A, GUCD1, TSN, PRPF8, HLA-E, GPR183, ENO1, RPL36A, PGK1, ZNF292, IER2, RHOF, CYBA, UBC, INTS6, EXOG, HSH2D, RNF19A, BIRC3, SEC61G, CHIC2, RPS27, HMGN3, G3BP1, MTERF4, TUBA1A, SAP18, CNOT8, DDX21, PSMB8, KLHDC2, CD55, SNRPB, DDX6, PSME1, TMEM243, BOD1L1, ING3, PDE4B, UBL5, COBLL1, ARF1, RPL36AL, NAP1L1, TAGLN2, ATP6V0C, PAIP2, RAB11B, UFC1, HLA-DQB1, TSPAN13, TAGAP, NFE2L2, RGS2, NDUFB4, RAD23A, MRPL54, PPP4R3A, MT-CYB, RNF13, NUP214, SUMO1, FOS, RPL22, GTF3A, NME2, PRDM2, YBX3, CNOT7, RARA, PBXIP1, MAF1, HLA-F, OAZ1, CAMK1D, RABGGTB, CCNI, COPE, CEP120, TCL1A, HNRNPL, IRF4, H4C3, HNRNPA3, HIF1A, UBR4, SYF2, NDUFAF3, SP140, MED6, LYST, HSPH1, S1PR1, SUMO2, TERF2IP, MED10, SNRPB2, VPS29, CHURC1, EDF1, LY9, KAT6B, MRPL9, NR4A3, RCN2, TMEM120A, HLA-DQA1, AIMP1, COMMD6, SFPQ, COX6A1, ATP6V1G1, PPP4C, DRAP1, RAP1B, VPS13A, ZNF318, IKZF3, SON, SPSB3, SOD2, STAT6, PMPCB, SRGN, CCDC59, HSP90B1, TMA7, NSF, ZBTB10, VPS37B, LY6E, ARPC2, RAB24, BDP1, SHISA5, PTGES3, SAMSN1, CD52, KHDRBS1, GTF2IRD2B, KLF2, TUBA1B, SQSTM1, RSRC2, ARPC3, HLA-DRB5, UBE2N, ADAM28, SREK1IP1, CNN2, SLC38A1, SH3BP5, PRKDC, LCP1, GSTP1, RFTN1, DBF4, SH3BGRL3, RCSD1, GNB2, MX1, IER5, EIF5A, SPG21, GALNT2, NRROS, ACP1, VIM, SNX9, MAGOH, EMD, RNF145, PIH1D1, EIF2S2, TBC1D10C, MTSS1, ZBTB16, XPO1, CLCN3, HNRNPUL1, PARP1, EPC1, CFLAR, FNBP1, SNRPA1, SAT1, SRSF3, SWAP70, PELI1, NUCLEOLIN, ECE1, ARHGAP24, HERPUD1, DAZAP2, MRPL33, HLA-A, SSU72, DDX3X, HSPA8, CHLSN, CMSS1, CHD1, ACTG1, TXNL4A, MT-CO3, PPP2CA, RPL38, SMAP2, PET100, NFKBID, SP110, KLF6, CIB1, EMP3, LAMP1, MYO1C, POLR2J3, MIF, RPS26, DDX24, DUSP2, SSR4, H1-4, SCAND1, KDM2B, SEC62, P2RY8, NUB1, SMARCC1, HSF1, SRSF5, OTUB1, RUBCN, CIRBP, H1-3, PRKD2, MTMR14, TMED10, PABPN1, NR4A2, ZFAND3, TSPAN3, PHACTR1, NFKB2, CHMP2B, PMAIP1, MRPL22, SNRPE, CAST, CD69, BANK1, ZFP36L1, CTSH, SPPL2A, NOLC1, PPP1R15A, ZEB1, TNFRSF13C, RPS29, TXNIP, ACSL1, UBE2I, CNBP, SPI1, LSM8, PNPLA8, JUN, CREM, EIF3M, PIK3R1, HSP90AB1, MT-ND5, SERPINB9, PIM3, FAM177A1, HNRNPA0, FTH1, IL4R, HUWE1, CCDC6, CAPZA2, LTAP1, SNRPA, RNF7, ANAPC16, STAG3, COX7C, TSTD1, COX8A, MT-ND3, JAK1, TIMM9, SAT2, ODC1, FLNA, SNRPF, DUSP1, TSC22D3, PPP1R16B, GAPDH, TUFM, KDM4B, RBM39, RAB5C, TMSB10, BTG2, PARVB, OSER1, RPL37, PRDX1, CYLD, SLC44A2, HMGB2, CA5B, HLA-DQA2, RSL24D1, RELB, NR4A1, EIF4G2, CCT5, DERL2, EPB41, SNX8, CIRSR, CD37, EIF1, TMEM156, PSMG2, MEF2C, BTF3, SRPRA, NDUFA5, TACC1, CWC15, ACAP2, KDM6B, BCL7B, MYADM, PHF5A, NDUFA1, PCBP2, EIF4A2, RPL9, ZFP36L2, EHD1, STAT3, HHEX, LENG8, STIM2, HNRNPU, NFKBIZ, HMGB1, KLF3, GNA13, PARP14, TMEM123, SESN1, ERH, ATF7IP, CLEC2D, AKAP13, RNF138, RPS18, PAK2, CSTB, VAMP2, APH1A, DDX17, LSP1, ANKRD12, PSMA1, ITSN2, CGGBP1, FYRD1, IL21R, ANKRD11, NFKBIA, EAPP, YPEL5, CCNDBP1, BACH2, ARRDC2, RTCB, GPX4, BUD31, CD22, DNAJB6, KLF10, PRKCB, ACTB, MID1IP1, PPIG, NOP58, TNFAIP3, KMT2E, CHPT1, RBBP4, PPP6C, MT-ND4, EPSTI1, SSH2, CCNG1, RHOB, IST1, IQGAP1, CCDC174, MOB1A, AKIRIN2, SRP9, GPSM3, MBP, KRT10, MYL12A, HLA-DPA1, H1-2, HLA-DMA, MRPS24, EPN1, SH3BGRL, PNRC1, SRSF10, MED30, COX16, ZBP1, ADIPOR1, RANBP2, MARCHF3, SP100, BCL2A1, TTC3, TGIF2, ARID5A, SMG1, DDX46, UTRN, CANX, HLA-DRA, GNG2, DDIT3, SPTBN1, PPDPF, MTPN, GOLGB1, NGDN
Column: 41514_2024_185_MOESM4_ESM.xlsx-B_naive-name

Genes (39): PCBP2, RPL23A, H4C3, EEF1A1, BCL3, SELPLG, RPS15A, COX6B1, TAGLN2, UBC, RPL34, NFKBIA, PCBP1, HLA-DRB5, RPS27, RPL36A, RPS28, TGFBR3, BIN1, GZMB, UBE3A, MT-ND4L, SUN2, CMPK1, FOS, CLEC2B, RPS29, PTPRC, RPL39, GNLY, RPS21, TUBA1A, KLF2, EIF1, RPL37, DUSP1, RPL37A, IFITM1, MT-ND3
Column: 41514_2024_185_MOESM4_ESM.xlsx-CD4_CTL-name

Genes (1008): BZW1, CHURC1, IDS, IQGAP2, LENG1, CLEC2B, MIER1, GTF3C1, LBH, FKBP5, GIMAP4, PARK7, CD74, MRPL57, DNAJB6, COPS5, BLOC1S4, BLTP1, LY6E, RCSD1, UHMK1, POMP, IDH3B, EEF1E1, KLF2, ZNF394, MRPL9, RPL36A, CEBPB, TSPAN14, BCAS2, MEI1, SH3BP5, LCK, CMTM6, ATP6V1G1, HSP90AA1, SAT1, KLHDC2, SBDS, HNRNPUL1, BCL2A1, NDUFAF3, S100A6, CIRSR, DRAP1, TIMM9, EIF2S2, BAG1, NKTR, CSNK2B, RHOH, H2AC25, TTC17, ISG15, ADRM1, LARP7, SMCHD1, SRSF2, PKN2, GYPC, CSNK2A1, DDB1, ZC3HAV1, CD5, HBP1, GRSF1, CCDC12, GOLGB1, POLR2C, HNRNPK, PPP1CC, LETMD1, MFSD11, SECISBP2, RWDD1, FDFT1, UBE2B, GPS2, DAZAP2, HSPD1, NKG7, PSMD7, SRGN, RAB11B, LCP2, RNPC3, PSMC1, P4HB, CCNDBP1, RNF213, FOXO1, TIPRL, SPSB3, PNPLA8, NR1H2, USP34, FMNL1, TUBB4B, CGRRF1, CANX, AKNA, HEXIM1, CUTA, EVL, COX6B1, MDH2, NUP153, BEST1, ARHGEF1, GPSM3, GSK3B, TTC32, RWDD3, CCR7, CAMK4, HSPA8, SYF2, MTFP1, SAT2, HAUS3, SCNM1, EIF4B, ATG4D, H4C3, APMAP, CNN2, PSMB3, MRPL51, H1-2, TPI1, NUP98, KLF6, H1-4, ICOS, ANKRD17, VPS29, RSL24D1, ZBTB20, SNW1, GRAP2, TMEM156, H2AX, UPP1, PPP1R18, TRAT1, ILF3, FAM133B, LMAN2, STAU1, CRBN, STK17B, RGS1, RCN2, MRPL47, PNPT1, ZYX, PFDN1, TRA2B, SLAIN2, SOCS1, DDA1, ERH, KMT2C, S100A10, CTSB, CWC15, DDOST, HP1BP3, PER1, MRPL50, NCOA3, TBC1D10C, APOL6, RNF114, IL16, SYNCRIP, RPS27L, MRPS30, RAP2C, NIPBL, TNFAIP3, RBM23, RNF187, ZRSR2, SPPL2A, ANKRD36, H2AC20, CD7, RSRC2, H1-3, SRPK2, H2AC6, MGAT4A, PHF20, CNIH4, BRMS1, SYTL1, SNRPA1, CREM, SSBP4, LEPROTL1, UBE2I, RAP1A, RNF7, KANSL2, COX5B, ANKRD36C, NDUFB10, CCDC28A, EPSTI1, EMB, LCP1, RHBDD2, ANXA11, UBE3A, REEP5, PRRC2C, SLC16A3, NDFIP1, NDUFV2, SSU72, TRAPPC1, MT-ND3, APEX1, NUB1, PUM3, NSMCE3, WDR74, XRN2, ATG2A, YME1L1, SDHD, PSAP, TMEM243, PTPRC, STK4, RORA, CMC2, DUSP1, FLNA, HNRNPM, HBS1L, IL10RA, FYRD1, EMP3, EAPP, ZFP36, UXS1, MFF, SCAND1, RILPL2, MAPK1IP1L, WHAMM, CBLB, CST7, AGPAT5, MTCH2, PELI2, RNF166, PSMD2, HDAC1, NUCB2, NFKBIA, ZFAND3, CCND2, EVI2B, CYLD, CXCR5, PSMG2, SRSF3, GPR183, DNAJC19, IL6ST, TACC3, ZFC3H1, VCP, DDX6, LENG8, GADD45B, PTGES3, CD2, NME2, RPL36AL, DUSP2, RASGRP2, SERPINB9, COA6, RELA, DNM2, SLC2A3, RPS29, ZAP70, ITM2A, CCT2, BATF, JUNB, UTRN, ARAP2, PSMB2, PSMB8, WDR1, OSBPL8, MRPL49, NAA50, MT-ND4L, PPP1R10, CTSW, ALOX5AP, IMP3, SUB1, ABT1, SBNO1, DPF2, NDUFA1, S1PR1, PPP1R15A, THYN1, MT-CO2, PNP, U2AF1, SMC3, EIF5B, SEC61B, IKZF3, U2AF1L4, SLFN5, COTL1, DDX39A, USP10, CNOT6L, BACH1, MACF1, ADD1, MZT2A, IER5, IFITM1, EPC1, SH2D2A, PRKDC, NDUFB4, GTF2B, ATP1A1, PSIP1, FRG1, NDUFC2, PAK2, INTS12, TGFB1, ABCE1, KAT6B, CD6, ZNF292, PFDN2, RPN1, CNOT7, PNRC2, ARL14EP, JUND, DDIT3, SF3B1, POLR2A, SOCS3, HLA-DQA1, SUPT16H, RPL38, MT-ND4, ARPC1B, BECN1, ARF1, TM9SF2, ZNF207, KIAA1143, GLG1, C19orf53, TNFRSF10A, TNFRSF1B, CCL5, AAR2, MRPS35, ASH1L, ZNF331, WIPF1, YWHAB, HLA-DRA, OXNAD1, RAC1, HERPUD2, KRAS, PPP1CA, NDUFA5, MAN1A2, ZFAND2B, TRA2A, CD28, UBE2K, BIN1, SIRT7, TGOLN2, ENO1, BPTF, CCT6A, RPS27, LMF2, TNFAIP8, HLA-DRB5, SUN2, MAZ, SRSF5, BCL11B, DDIT4, MRPL55, ASB8, HUWE1, DCXR, TSPO, VPS13C, TMED9, GPBP1, LPIN2, H2AC11, PCIF1, EXOSC8, CCNI, HNRNPLL, OTUB1, MT-CO3, NUCLEOLIN, SPAG9, MED6, ODC1, CD69, PHF1, LAPTM4A, ITSN2, NOSIP, RAD23A, ATRX, DIAPH1, MALT1, MRPL34, MAP4, EIF1B, SREK1IP1, TUBA4A, YWHAQ, CACYBP, PSMC2, LDHB, GOLGA4, YDJC, CTBS, SRPRA, NGDN, SMC5, CDC42SE1, TXNL4A, COX19, MMGT1, RASA2, ICAM3, GMFG, CALM3, ITK, ACAP1, MX1, SF3A2, SFPQ, ARB2A, CXCR4, CYTH1, COX7B, ACIN1, SLA, PCNP, EMD, PBX4, HCLS1, SRSF10, NPDC1, RHOG, NFKBIZ, TLE4, OCIAD2, MPHOSPH8, CLIP1, TC2N, SNU13, VDAC2, MYH9, ITM2B, HSPA9, ARHGAP9, AIP, RPL39, PLEC, BFAR, DCTN2, POLR2M, HSF1, GTF3C5, SIGIRR, UQCR10, RBBP6, MAT2A, RPL22, HOOK2, BEX4, ZNHIT3, FOXN3, REST, CD82, CYB5R3, ACAP2, TMEM183A, PHF11, PGK1, EIF5A, SPCS2, SARAF, AKAP9, CD59, SNRNP200, TLK1, AIMP1, SMAP2, TRAPPC4, PRPF8, MYO1G, GRAMD1A, HSP90AB1, USP36, CD53, SLIRP, PCM1, EZR, HSD17B11, IL27RA, TMA7, TERF2IP, CHST11, UBE2L3, SERP1, BRIX1, ELOVL5, BTG2, CNBP, MYC, AKAP13, TAF9, MTDH, GSPT1, EIF4G1, BCL7B, ULK3, GADD45A, CPT1A, TAPBP, DUSP11, MYL6, PNRC1, EIF1, PERP, MOB4, SLC44A2, KLHL9, SUMO1, SRSF11, COX17, NDUFA12, CCDC59, ITGB1, DYNLT1, GIMAP7, TMC8, STAT4, NAPA, SNRPD1, PSMA3, PPIG, S100A11, RHNO1, S1PR4, ARPC2, ATF7IP2, VIM, COPS6, AHNAK, MSN, XRCC5, RSRP1, CHD4, SIAH2, ITGAL, EFCAB14, PTS, ACP1, RBM38, FNTA, MITD1, ZFAND2A, VPS35, MAN2A1, TSSC4, CDKN1B, IRF2BP2, CMPK1, SDHB, ORMDL3, BCL3, PIM2, HNRNPL, CD44, TXNL1, ETS1, CLK3, SERTAD1, SDCBP, PET100, LAMTOR5, ARL6IP1, ADAM8, SRP14, CSRNP1, SNRPG, MALSU1, TRAF3IP3, HMGN1, NFATC1, HADHA, HSH2D, EIF2AK2, NUCKS1, ANXA2R, NSMCE1, CEP350, MLF2, NOL7, ANKRD49, S100A4, FAM32A, PPP2R5A, SSB, SH3BGRL, DEDD, R3HDM4, GANAB, RAB22A, BDP1, OAZ1, PCBP1, ARID5A, LLPH, SYTL3, ILKAP, TNF, NUFIP2, JAK1, LBR, STK10, MTERF4, SRP9, PPP1R7, TMBIM1, WDR43, ATF7IP, TUBA1B, SATB1, RBM8A, NCOA7, COPS2, TMX4, FUBP1, VAMP2, PRKCB, SLC38A2, CHCHD7, LAMP1, PTP4A1, RHOB, PDE3B, ATG3, PRKX, PTPN1, RBCK1, PAFAH1B1, ESYT1, TUBA1A, PARP6, UPF3A, PTBP3, GZMM, RPL9, GTF2A2, ARHGAP30, AP2B1, SAP18, PIM3, BIRC6, SDR39U1, RANGRF, PMPCB, SGF29, COX16, SPTAN1, BTG1, ARRDC2, TAF1D, PRP4K, ISCA1, POLR1F, TCF7, CSK, EIF3A, NAP1L1, MT-ND6, CCM2, SDF2L1, ZBED11, TNIP1, DNAJA2, HNRNPDL, SF3B6, ZNFX1, P2RY8, SYNE2, RPL34, RNF113A, APLP2, RGS10, EMC7, NDUFA6, NAMPT, CYFIP2, NDUFS5, NIN, ATP9B, PRDX1, SNRPB2, CLTC, GNAS, CD55, TECR, THOC7, RCC1, MRPS34, ARID5B, HNRNPD, CCT5, MX2, ISCA2, EIF3I, RABGAP1L, CCDC174, IDI1, BCLAF1, DDX17, UQCRFS1, GZMK, ITGB2, RP9, HDIP1, NECAP2, ACTN4, COPE, THAP7, C18orf32, PDCD6, TMC6, SEC62, MTPN, PGAM1, IRF7, AP3B1, C15orf61, G3BP1, SMARCA2, PSMD6, CCDC88C, RPS26, EIF3M, PLEKHA1, PFDN4, PTOV1, ORMDL2, SNX9, FOXP1, SH3KBP1, DDT, CDK12, FUS, PPP1R12A, ANKRD12, SNRNP27, XBP1, CNOT8, RAP1B, HELB, CYCS, TRIP12, ITPKB, PCBP2, UBE2D3, SMARCA5, TTN, ADGRE5, KLHL36, GNB2, MT2A, SMARCC1, IRF1, EIF4G2, HLA-DRB1, MED30, GGNBP2, HNRNPAB, LYSMD2, PIK3IP1, DRG1, RNF138, GOLGA7, SRP19, SLC25A3, DNAJC3, ARL6IP5, CHMP2B, HSPA5, ASNSD1, HLA-DPA1, MTRFR, SKAP1, TGFBR2, MFNG, CLDND1, ANKLE2, DYNC1H1, PPT1, FOXN2, PASK, WAPL, MCL1, SUSD3, MEAF6, PRMT1, JAK3, RELB, RPS21, HNRNPU, NUDT16L1, BEX2, RALGAPA1, PMAIP1, TACO1, STAT3, HNRNPA0, UBL3, TBPL1, MAPKAP1, EBPL, FIS1, C1D, H3-3A, SMNDC1, TXNIP, NFATC2, PDCD4, SFT2D1, NDRG1, FDX1, WNK1, MZT2B, CORO1A, ARRB2, NDUFC1, JUN, DERL2, GNA13, LY9, RPN2, COX4I1, SPTBN1, NDUFB2, NUP58, ANAPC5, SPN, DGKA, CAST, TUBA1C, GTF3A, HLA-F, MT1X, AP3M2, KIF2A, FLT3LG, PIGC, TBC1D10A, ORMDL1, ACTR2, SEC61G, DGCR6L, SCML4, SP140, ITGB7, TLN1, IQGAP1, LEF1, MAP3K8, ABCF1, PTPRA, ARHGDIB, OSER1, KMT2A, ZC3H15, DDX46, LAMTOR3, NFRKB, CYBA, ARL4C, CDC14A, NOLC1, EIF4H, SFSWAP, DDX3X, HCST, DNAJB9, TTC39C, FOS, XAF1, UBE2N, RPS19BP1, VDAC3, HLA-B, MRPL33, EXOSC9, TNIK, NR4A2, TSC22D3, PABPN1, ALG13, NUP214, DDHD1, SELPLG, TUBB2A, CHIC2, CD52, TRABD, RNF149, MRFAP1, CCND3, MAGOH, RAP2B, NOP10, FNBP1, COQ10B, RAB5A, RIF1, MDH1, AUP1, TOB1, EIF4A2, SMG1, LGALS1, PLP2, FGD3, RPL37, SLU7, PARP1, NFKB2, PSMA1, MMADHC, POLR2L, RABGGTB, NT5C3A, RBM25, CBLL1, HLA-A, TIMM23, DBF4, SSBP1, CENPK, ANKRD11, ANXA5, IFI16, N4BP2L1, LSM8, MRPL22, PITHD1, HLA-DPB1, RNASET2, SYNGR2, ANXA2, YPEL5, PSMC6, SNRNP35, TRIM8, CTSA, RPL22L1, INO80, MBP, POLR2J3, BRD2, NLRP1, RIC3, TCIRG1, EPB41, CBX3, HLA-C, PEX39
Column: 41514_2024_185_MOESM4_ESM.xlsx-CD4_Tcm-name

Genes (1466): AP3M2, ITGB2, HIVEP2, THOC7, COPA, SUMF2, NUDCD2, ZNF146, U2AF1, PSMB10, DDX21, RNF139, RNF181, BAX, MLF2, NDUFB9, RHOH, MAL, PELI2, RPS26, CCR7, CNOT8, SEMA4D, AUP1, CNN2, TLN1, ID3, IRF3, XBP1, STK17A, HNRNPK, CEP120, GNA13, SPTBN1, MAP3K8, UBE3A, EIF5B, ITGAL, CDC50A, TPR, RPL27A, ORMDL2, CASC3, UBE2L3, TMEM259, PFDN2, EIF2AK2, BRD2, RNPC3, ANKRD39, MED6, CHD3, FOXN2, DUSP1, OPA1, ETF1, TPRKB, INO80E, ZHX2, TIMM23, BFAR, ZFP36, DNAJB9, DYNLL1, VPS28, GGPS1, APLP2, SMC5, RELA, MAZ, ZRSR2, BATF, MZT2B, CXCR4, PQBP1, TRPM7, CD37, OCIAD2, GOLGA4, ACTR6, RAB22A, SPPL2A, RAC1, ORAI1, PRDX1, MZT2A, POLR2A, NCK1, PELI1, PSMB2, RAP2C, CCDC69, MOAP1, DDX6, NDUFA9, TESPA1, SUPT4H1, RHOT2, COX17, ZNF24, N4BP2L1, RBM38, MTERF4, ATF7IP2, NSMCE3, DUSP2, AIMP1, DDX24, XRN1, ASB8, IFI6, PCSK7, RAP1A, KLF2, ISY1, FOSL2, MRPL50, MRPL9, EXOSC10, HNRNPUL1, KRR1, TSPAN14, ANKRD17, RAB3GAP1, DYNC1H1, HPCAL1, CRY2, CD3D, PCBP1, ARRDC2, SPTAN1, PCF11, LSM7, DPM1, USP47, ORMDL3, ATXN10, HNRNPL, CDKN1A, RPS27L, RASA3, SNX9, POLR2M, SIGIRR, CYTH1, HUWE1, CHMP2A, IFITM1, PPIG, RNF149, POLR2K, TRIP12, MRPL57, MRPL16, ARL6IP5, NTMT1, MRPL2, SH3BGRL, HSP90AA1, CBX3, STX10, CGRRF1, LY9, SDHAF2, ARPC3, AP2B1, H2AC20, ANXA5, TIAM1, COG3, ARF5, PPP1CB, RBBP6, FBRS, MANF, YIPF3, TRAPPC1, COX5B, NR1H2, VAMP2, ACTR1B, RCC1, HNRNPU, STK4, HSPH1, CRIP1, PITHD1, CD3E, ACIN1, RASSF1, TRABD, TM9SF2, MED30, RBM23, PPP1R10, CCNDBP1, TSHZ2, KLHL9, SRPK2, NOLC1, SLC2A3, XRCC5, FDFT1, KDM5A, MYL12A, SMIM10L1, CD4, NDUFB4, NDUFAB1, GNG2, SESN3, PKN2, LGALS3, USP10, RAC2, TGFBR2, EIF3A, MT-ND3, POM121C, STK17B, COX6C, EFCAB14, GNB2, PRPF18, COX16, TMEM243, PRPF8, CAMK1D, PPP1R7, AKNA, ATXN7L3B, FOXN3, CTSW, WNK1, FBXO21, PEX39, NDEL1, DSTN, NR1D2, BEX4, ATRAID, BIN1, LAT, GRSF1, TGFBR3, NFKBIA, EDEM3, ATP8A1, EP400, ZNF410, FKBP1A, SEC11A, AFF1, NEDD8, PSMA3, TECR, TAF15, RPS19BP1, AHCTF1, COX4I1, SLA, TDP2, RIF1, DNTTIP2, APEX1, IFITM2, MSN, NDUFB6, GLUL, MID1IP1, PSME1, TAPBP, EIF3M, SNRPD1, S100A11, COQ10B, DDX46, GRK5, SARNP, ISCA2, MAN2A1, CD52, NUCLEOLIN, CUTA, MOB4, FOXO1, ITK, CDK2AP2, LAMP1, SMAP1, DNAJC8, POLR1H, TCIRG1, CARD16, SCML4, AP2M1, RPN2, LSR, GIMAP7, GTF2A2, IL32, NDUFB10, CERK, HSD17B11, RGS10, CD28, METTL23, SRSF5, SCNM1, ARAP2, EIF2S2, VPS39, VPS13C, MRFAP1L1, PPIB, LMNA, IDH2, LSM8, MEI1, SSBP1, MDH2, PYHIN1, NR1D1, SCAMP2, EIF1B, PSMB9, NDUFC1, RPL38, SERINC3, TRAM1, BRIX1, ARF1, LETMD1, CAST, BIRC3, ARHGDIB, POLR2C, RPS21, NME4, FOSB, CTCF, LYAR, UFM1, ILKAP, NKTR, BTF3L4, KRAS, WARS1, SH3KBP1, FAAH2, ZNHIT3, KGD4, JUND, SF3B4, DDX3X, JAK1, G3BP1, LTAP1, LDHB, NFYC, SLC25A32, PTBP3, AKAP13, VDAC2, TXNIP, HNRNPAB, ARRB2, LMBR1, TTC39C, NMRK1, FHIP2A, ZFAND2B, DPF2, SP110, GSPT1, PLEKHF1, PTPN2, DEDD2, SNU13, PARP6, RSRC2, TGOLN2, ZNF91, OAT, DDX39A, MRPL33, ARL6IP1, MRPL10, OSER1, CCR6, MTPN, DECR1, LCK, SUCLG2, MMGT1, KLHL36, POLR2J3, CHIC2, PRP4K, MFNG, OXLD1, PCM1, AMD1, MFSD11, ASH1L, APOL3, STAG2, CACYBP, MED10, CHTOP, ADGRE5, DOK2, TMEM109, UTP23, ICOS, KLF6, NUP98, TSC22D4, SMG1, NDUFB1, PDE3B, POLD4, NAMPT, ZNF350, HAUS2, NDUFA3, ZNF770, NME3, RNF7, FLT3LG, ATG12, PRDM1, COX11, ELOVL5, GMPS, SAP18, PRKDC, KMT2E, SLC25A38, ACP1, JUNB, PCIF1, WAS, NDUFC2, UBR5, LPIN2, ADIPOR1, PPP2CA, ETS1, FAM204A, NGDN, TMEM123, LAP3, UFC1, TOM1, U2AF1L4, SYNCRIP, PIN1, RNF113A, ADSL, NDUFA5, SNRPB2, IVNS1ABP, MALT1, AIP, LBR, AKT3, YME1L1, RALY, PPA2, FUBP1, DAZAP1, NUDT21, TRAPPC4, HNRNPDL, HSPA9, TSTD1, CCT8, TXNDC11, SYF2, NAA38, TAF1D, NAP1L1, HLA-A, SDHD, NR4A2, ISG15, BDP1, JAK3, ZNF207, SNRPA1, LYSMD2, SF3B6, EML4, CD55, PXN, TBCA, ADH5, RALGAPA1, METTL5, BORCS7, CDC73, SDF2L1, PSMC3, RNF213, SAT1, ATG2A, CHD7, H2AC25, GATA3, DHRS7, SEC62, TTC3, PRELID3B, KMT2A, RAPGEF6, GPR183, MAT2A, BACH2, POLR1D, CNBP, CSK, CD69, DDT, ZFAND2A, DNM2, COMMD7, ADSS2, AKIRIN1, TNIP1, ZYX, EVL, PPRC1, COPE, NUP153, DGUOK, ANKRD10, C1orf52, SURF4, TMEM183A, RNF138, CEBPB, TSR2, NDRG1, SNRPG, LPAR2, FMNL1, NUB1, DYNLRB1, HM13, IDS, FBXW5, DEDD, CEBPG, MRFAP1, AQP3, DNAJA2, RASGRP2, TMBIM1, ZNF331, KIAA1143, ATP6V1F, DGCR6L, CCDC59, PNP, CREM, PSMD6, PTGES3, SLC38A1, RPL22, BEX2, SF3A1, MYCBP2, NAPA, H3-3A, BTBD9, ZNF292, LCP2, PRRC2A, CELF2, CHCHD10, DHX36, CDK17, BCL11B, GRAMD1A, IQGAP2, DDB1, TUBB, ZNFX1, CRBN, PBX4, CDR2, DGKA, ARL4C, CD83, ANXA1, FAM177A1, WSB1, SRSF11, GIMAP2, CHCHD3, COX6B1, SRSF10, LEPROTL1, IP6K1, EPB41, TXN, SMARCC1, CWC15, APMAP, LLPH, GOLGB1, SRP54, CDKN1B, HSF1, SSNA1, PRKX, CBLL1, PTBP1, REST, RBM33, TRMT112, LGALS1, ARHGAP30, CLEC2B, CD40LG, HLA-F, SPCS2, SLC44A2, MTRFR, BRMS1, GOLT1B, ABRACL, NOL7, INSIG1, CLDND1, RAB8A, CLTC, RGS1, NDUFS3, ARRDC3, RPL36A, KLHL28, CCND3, TACC1, MAPK8, ADD1, EMC7, IMP3, PLP2, USP16, VDAC1, ZNF428, RPL37, EMP3, MGAT4A, ANXA2R, EXOSC9, CNOT2, EMC6, CDC42SE1, HMGN1, PYURF, STAT4, CMTM3, PTP4A1, C6orf89, UBAC2, BTG3, CAMK4, CUL1, SMNDC1, ADRM1, EIF4H, TMA7, ACAP1, MZT1, CYLD, POM121, STIM1, BLOC1S4, TIPRL, H2AC11, APPL1, MIS18BP1, FOS, CCNI, MEAF6, SETD2, IPO7, EVI2A, ZFAND3, PAIP2, PGAM1, HNRNPR, RALA, POLR2L, NADSYN1, COPS2, PBXIP1, DDHD1, LENG1, PHF1, EIF3I, PTS, RBM8A, TKT, SMARCA2, TNFAIP8, YWHAH, RAB7A, PCBP2, NXT1, FAM133B, VAMP8, SNRNP200, BBLN, SF3B3, PPP1R16B, GLIPR2, RPL39, CHD4, KMT2C, DHX15, ADK, S100A4, MT-ND5, HOPX, APOL6, CMPK1, DENND6A, ZCCHC10, MPC2, PIK3R1, BACH1, BCAS2, MIA3, C16orf54, HUS1, POP4, SEC61A1, RPS27, SBNO1, NECAP2, NDFIP1, DNAJA1, BHLHE40, ZBED11, KRTCAP2, PTPRC, HNRNPH2, ASNSD1, INO80, PLEC, RBCK1, SFPQ, SUPT16H, PDCD2, RPA3, PGK1, TUFM, DUSP11, PARP1, WIPF1, CYCS, NIPBL, MED15, HLA-DRB5, CAPN2, TMEM230, HOOK2, IL2RB, TRAPPC5, DNAJC19, TNFRSF10A, TAGAP, MT-ND4, PNPLA8, NDUFAF4, GLRX3, PER1, GPSM3, CDK12, TMC6, ISCU, SLC25A3, CBLB, SNW1, LPXN, TUBA1B, TRAF1, SUB1, VPS25, RBM48, RAB8B, PMPCB, IER5, AHNAK, NDUFA1, SDHB, ARL14EP, CCT5, REPS1, PHF20, SREK1IP1, HNRNPC, OGT, RPN1, DRG1, CLK3, CD2, RNASEK, ICE1, MRPL55, DRAP1, LAMTOR5, RNF145, YPEL5, NUFIP2, TP53BP2, CHMP2B, C1QBP, FKBP11, AKIRIN2, S1PR1, UIMC1, SCAMP3, PTPN1, EP300, TUBA1C, RABIF, TPGS1, MLX, SRSF2, XRN2, VDAC3, SSU72, RB1, CDK6, NKG7, IQSEC1, MRPL13, SRRM1, AIDA, EZR, CTDSP2, TRAK2, KIF5B, NDUFA13, PRDX2, PSMB8, TIMP1, HLA-DRA, CD247, GTF2B, RBM22, USP36, ATF7IP, PSMA1, BUD31, CTR9, TEX264, CFAP36, LY6E, AREG, RPAIN, UBAP1, FGD3, KLHDC2, CAPZA1, ANXA2, WHAMM, CD99, LMF2, EIF4G1, ATP6V1G1, NDUFA12, DDIT3, PSMC5, TIMM9, S1PR4, NUP62, KANSL2, CLPP, HSP90AB1, KDM6B, FRG1, RGS2, RHOG, IQGAP1, ZC3HAV1, ABCF1, NLRP1, MBNL2, SMARCA5, CDKN2D, SAMHD1, MT-ND4L, FLNA, CD3G, BST2, C18orf32, TUBB4B, COPS6, MED1, CHST11, PHF5A, CASP4, NAA10, MALSU1, FUS, SRP9, PABPN1, DPYD, RPS29, HSPD1, ARFGEF1, BOD1L1, ACTR2, CITED2, NDUFA2, SOCS3, MCPH1, APBB1IP, LSM4, TMUB1, VAPA, ARHGAP15, ARHGAP9, RAP2B, C15orf61, ITGB1, DDOST, OTUB1, API5, RASA2, TAF9, PASK, HDAC1, AFF4, RHOB, RAB11B, AKAP17A, HIF1A, WAPL, WTAP, THAP7, UBA2, MRPS30, SNX2, MTFP1, RAB14, UBL3, MDH1, PSMA6, APP, DNAJB1, ARB2A, PSEN1, HLA-DPA1, MAP4K1, SENP6, IP6K2, MRPS24, PRKCSH, PDCD5, GNAI2, ZFP36L1, IL16, CYB561D2, GLG1, TMED2, HSPA5, TMED10, CXCR3, DAZAP2, XPC, TSN, PSMC1, ARHGEF1, ZNF33A, UPP1, MT2A, TMSB4X, ANXA6, BPTF, CNOT7, ZC3H12A, USP14, DERL2, BCL3, SNRPA, GNA15, TIMM17A, HLA-DPB1, FYRD1, PFDN1, HSPE1, YDJC, ZNF506, GSTO1, RASSF5, GMFG, LSM3, TBPL1, LAMTOR3, DDX17, MRPS35, CDC25B, JUN, ELOF1, ISCA1, ANKHD1, SBDS, PSMD1, BAG1, LAPTM4A, GNAS, CD59, KAT6B, CA5B, SMC3, PRKCH, WASF2, LYRM2, LIME1, TFG, IDI1, GPR65, ITPKB, SRPRA, COX14, FERMT3, SEC61G, CD5, NUDT16L1, SPAG9, ARHGAP5, TBC1D10A, VCPIP1, GPR132, SLIRP, ZFP36L2, UQCRQ, AURKAIP1, MYO1G, HIPK3, LSM6, ODC1, RWDD3, CHD1, PSMB3, GPCPD1, TACC3, STAT3, TAGLN2, MFF, TMEM256, LNPEP, NELL2, TCF7, TOB1, RAP1B, ZNF394, ODF2L, RBMX, ITGA5, SF3B1, NDUFAF3, WDR43, SLU7, SH3BP5, MARCKSL1, CCT6A, PIGC, RABGGTB, COX7C, PSMD7, BCL10, RBBP4, SLAMF1, OGDH, IRF1, DBF4, ERH, RNPS1, SS18L2, MMADHC, INO80D, DKC1, PET100, ERN1, HNRNPA0, SGF29, RBMX2, SMCHD1, NFATC2, NINJ1, SF3A2, MRPL51, NDUFS5, H1-4, METAP2, LAPTM5, EAPP, SRP14, CRIP2, SPSB3, GADD45GIP1, CYB561, ZC3H15, UBE2E1, ANKRD36C, HIVEP1, SKAP1, PDE4B, PRDM2, PIM1, HSP90B1, RGCC, PTDSS1, ZNF460, DOCK10, TGIF2, TUBA1A, HLA-DRB1, MYADM, PTPN11, GTPBP4, YWHAZ, COX19, TNIP2, HEBP2, AP3B1, SERTAD1, CSNK2B, EBPL, CYRIB, PML, PELP1, ZFPL1, KBTBD2, PRR7, RWDD1, NDUFV1, MYLIP, CIRSR, SYNGR2, POLR1F, COPS5, PES1, SYS1, TCERG1, H4C3, GABARAPL1, PPP1CC, MYBBP1A, MRPL43, TMEM50A, WDR74, RSU1, NT5C3A, CNOT6L, BAZ2A, CCND2, SELPLG, P2RY8, PSMC6, RPL37A, CD8A, HERPUD2, EPC1, PNRC1, NDUFA11, WNT7A, MRPL20, RELB, AKAP9, MRPL47, PRR13, SMAP2, MRPL49, EIF4A1, WDR33, NCOA7, LSP1, UQCRC2, TBC1D10C, ITM2B, CTBS, NUCB2, SIAH2, TSEN54, ANKRD12, CSRNP1, MRPS34, BLTP1, SDCBP, DNAJB6, TMEM11, HBS1L, TNFRSF25, FDX1, CDKN2AIP, SLC16A3, SLC38A2, STX8, RNASET2, ABCE1, HERC1, SYNE2, PPA1, IL27RA, GZMM, CHLSN, CIB1, PUM3, CYSLTR1, WBP11, ANP32B, ZFC3H1, SP100, ZBTB24, UBE2I, RNF114, HERPUD1, PTPRA, STAT1, PHF11, TSPYL2, GID8, TPM4, CPSF6, SUMO1, SNRNP27, ZFAND1, R3HDM4, HELB, PSME2, ATRX, BCCIP, MAP4K2, RBM25, DPM3, ECE1, PSIP1, SAT2, ANKLE2, CARD8, RB1CC1, TNFRSF4, USP11, SF3B5, PSTPIP1, TTC17, SASH3, DCP1A, DUSP12, RUNX3, MRPL44, CCDC107, KLRB1, SUN2, SHISA5, SAFB2, DDX18, CSNK2A1, NOSIP, SLFN5, UHMK1, PAFAH1B1, AAK1, TUBB2A, USP34, COMMD6, SLC35B1, ZNHIT1, MRPS22, FAM32A, EEF1E1, ELMO1, ING3, RPP38, NOC2L, RPL36AL, PAK2, SEC14L1, POLR2J, TOMM5, IGBP1, CTPS1, ARPC2, PCNP, PSMC2, SOCS1, DEK, GRAP2, NFKB2, MYH9, PNRC2, NFKBIZ, BCL7B, BIRC6, SCAND1, MT1X, NUP214, TXNL4A, PIM2, H2AC6, MAPK1IP1L, PRRC2C, UQCRC1, ELOVL1, RARA, POMP, RNF216, RPL22L1, GANAB, SERPINB9, RSL24D1, GOLGA7, UTP18, BIN2, IL10RA, CANX, ABT1, LAMTOR4, H2AX, PAPOLA, STMN3, UPF3A, AASDHPPT, CEP350, PNISR, UBE2N, HLA-DQB1, DIAPH1, RUVBL1, CNOT1, SELL, MACF1, RANBP2, MRPL34, TMC8, RNF166, SIRAL2, PRNP, RP9, PLEKHA1, CISD2, MAGOH, PRKAR1A, ARL6IP4, ATP6V0E2, FAM120B, ITGA6, SETX, PPCS, ATP1A1, H1-2, PPP6C, ATF4, NPAT, EIF4G2, TNKS2, TXNL1, C12orf75, HSPA1B, OSBPL8, ANP32A, SRP19, TRIM44, CCDC174, LENG8, RAB9A, ZNF511, VPS29, PIH1D1, RAD23A, HMGN3, JTB, SSBP4, TMEM126A, HEXIM1, CCDC28A, CDC14A, ANKRD36, MED8, PFDN4, DYNLT1, RASSF3, SSB, SLAIN2, METTL9, UBR4, IRS2, RSRP1, PIM3, TMEM263, UBLCP1, PSMG2, BTG2, MRPL22, POLR2G, KXD1, COX7A2, COX7B, PTPRE, EMB, TNF, PPT1, ABLIM1, SYTL1, COTL1, BEST1, GYG1, SPG21, GTF3A, C1D, UTRN, SRSF3, PDCD6, MDN1, ZFAND5, H1-3, CMC2, RNF126, SEC61B, IRF2BP2, BIRC2, UBE2L6, TRIAP1, TLK1, ITSN2, MT-CO2, ILF3, UBE2D3, ZAP70, RSBN1L, SESN1, SEC23B, TC2N, FKBP5, CYB5R3, KAT6A, EIF4A2, TRAF3IP3, RPL34, YTHDF2, ANKRD11, TMED9, TSFM, CST7, GRPEL1, MT-CO3, ANKRD49, TUBA4A, MRPL23, GYPC, CD7, XPA, VPS37B, MX1, TMEM87A, UQCRFS1, CRTC2
Column: 41514_2024_185_MOESM4_ESM.xlsx-CD4_Tem-name

Paper: PMC11606963 (part 1 of 27)
